Paper: PMC11370542
Gene lists read by software from the paper's tables and supplementary files (Rummagene). Names were converted to human gene symbols, whatever the organism studied; row order is not kept.

Column: media-1.docx-2-Gene; media-2.xlsx-Table_S4-PD_genes
Genes (5): PRKN, LRRK2, SNCA, PARK7, VPS35

Column: media-1.docx-3-gene
Genes (70): MAP1S, SNCA, STRA8, ZKSCAN5, DNAH8, SH2B3, GLO1, GFRA4, CYP3A7-CYP3A51P, SMPD2, SLC22A25, ATXN2, CYREN, CYP3A5, ZBTB24, NIBAN3, PLAAT5, CYP3A7, PHETA1, MICAL1, ADISSP, SLC22A10, TMEM225B, PPIL6, PLAAT2, LGALS12, AGBL3, UNC13A, FCHO1, TRIM4, CLN5, VPS13C, INSL3, COLGALT1, PGLS, CSMD3, SLC22A24, SLC27A1, B3GNT3, CYP3A4, DNAAF9, SLC22A9, MMRN1, ZBED8L, ZSCAN25, FBXL3, ZNF789, ZNF655, DNAH14, PLAAT3, FIG4, ATRN, GJC3, MYCBP2, TMEM140, WDR91, COL18A1, PLAAT4, OR2AE1, ADAM33, POFUT2, CD164, ACOD1, CYP3A43, C2CD4A, HSPA12B, ZNF394, JAK3, SIGLEC1, AK9
